Paper: PMC11508139
Source: Rummagene, which extracts columns of genes from supplementary tables. Genes are given as human symbols even where the study used another organism, and not in the table's order.

Column: genes-15-01281.nxml-Table_2-Gene_Type; genes-15-01281.nxml-Table_3-Gene_Type
Genes (13): MT-ATP6, MT-ATP8, MT-CO1, MT-CO2, MT-CO3, MT-CYB, MT-ND1, MT-ND2, MT-ND3, MT-ND4, MT-ND4L, MT-ND5, MT-ND6
